Source: Rummagene, which extracts columns of genes from supplementary tables. Genes are given as human symbols even where the study used another organism, and not in the table's order.

Genes (34): PROKR1, RAF1, MAPK3, GSK3B, EGFR, HSPG2, JAK1, SHH, TLR5, MAP3K2, MTOR, LRP1, INSR, TGFA, SRC, SGK1, PRKACA, AKT1, TRAF2, EGF, TCF3, RPS6KA1, MAPK8, TRADD, PAK1, WNK1, RIPK1, MAPK1, TNF, IFNGR1, MYD88, MAP3K1, JAK2, MAP3K7
Column: supp_btu659_STC_SC4_paper_supp3.xls-Consensus_Networks_Literature-NODE1
Caption: Supplementary Data

Genes (32): MTOR, ILK, MAP2K7, JUN, MYD88, MAP2K1, CASP1, PDPK1, CREB1, EGFR, RARA, JAK2, IRAK4, MAP2K5, MAPK1, TP53, MAP2K4, PAK1, JAK1, GRB2, IRS1, STAT5A, MAPK8, PTCH1, MYC, SGK1, MAP3K14, MAP3K7, TRAF2, ABL1, WNK1, MAP2K2
Column: supp_btu659_STC_SC4_paper_supp3.xls-Consensus_Networks_Literature-NODE2
Caption: Supplementary Data

Genes (114): CAMP, LRP1, ABL1, MAPK1, TRAF3, PTK2, IRF7, RPS6KB1, XYLT2, GRB2, EGFR, PROKR2, PAK1, JAK1, TLR5, RAF1, SLC2A1, IL2RG, JAK3, RARA, IL4, ELK1, WNK1, MAP3K14, CTNNB1, LCK, SMAD3, MTOR, ILK, IGF1R, IGF2, MYC, PTPN11, MAPK7, TLR9, MAP3K7, CREB1, GNAS, ESR1, JUN, PDPK1, PROKR1, MAP2K1, MAPKAPK2, MAPK13, IRAK1, GLI1, MAPK8, IFNG, CCN6, PTCH1, AREG, MAP2K5, SHH, MAP2K2, TRAF6, PROK2, STAT1, TRADD, CASP1, PRKAR1A, MAPK9, MAP3K3, PRKAR2A, TCF3, SGK1, STAT5A, MAPK3, MAP2K4, SMO, MAPK11, HRH1, HIF1A, SMAD4, MAP3K5, PDGFB, JAK2, PRKACA, EGF, MAPK14, IFNGR1, GSK3B, FGF8, FOS, IRAK4, IL4R, TGFA, MAP2K3, RPS6KA1, AKT1, MYD88, RIPK1, IRS1, MAP3K1, FOXO1, MAP2K6, MAP3K10, FZD1, HSPG2, TRAF2, MAPKAPK3, AR, MAP3K2, CAV1, MAPK12, FOXO3, INSR, SRC, MAP2K7, TP53, IRF5, TNF, RPS6KB2, GLI2
Column: supp_btu659_STC_SC4_paper_supp4.xls-Reference_Network-NODE1
Caption: Supplementary Data

Genes (108): HRH1, MAPK13, STAT2, MAPK11, RAF1, IFNGR1, CASP1, PRKACA, IRAK4, STAT1, TRAF2, TRADD, FOXO3, STAT6, CREB1, GSK3B, TRAF6, IRAK1, IRS1, SGK1, MYC, RARA, INSR, SMAD2, ELK1, SRC, STAT3, HSPG2, MAPK14, MAP2K4, TLR5, JAK3, TRAF3, MAPKAPK2, MAP3K2, MAPK7, ILK, PTPN11, WNK1, PRKAR1A, IL2RG, MAP3K3, MAP2K1, MAP3K7, IRF7, JUN, RPS6KB2, EGFR, AR, ESR1, PAK1, SMAD3, HIF1A, MAPK9, PTCH1, SMO, GLI1, FOS, SMAD4, IL4R, RIPK1, RPS6KB1, MAP3K14, JAK2, MAP2K6, PRKAR2A, MAP2K7, CAV1, RPS6KA1, AKT1, MAPK1, TP53, XYLT2, PROKR1, FZD1, RPS6, MAP2K2, FOXO1, CTNNB1, MAPK8, GRB2, IGF1R, MAP3K1, MAP2K5, MAPK12, SLC2A1, LCK, ABL1, TLR9, PDPK1, MAP3K10, PROKR2, MYD88, IRF5, MAP2K3, MAP3K5, CAMP, PTK2, GNAS, TCF3, MTOR, MAPK3, STAT5A, GLI2, MAPKAPK3, HSPB1, LRP1, JAK1
Column: supp_btu659_STC_SC4_paper_supp4.xls-Reference_Network-NODE2
Caption: Supplementary Data

Genes (26): MAP2K7, ILK, TRADD, MAP2K1, IRS1, AKT1, EGF, RIPK1, INSR, MAP3K7, PAK1, GRB2, MAPK1, STAT5A, MAP3K1, MAP2K4, TNF, IRAK4, MYD88, MAPK3, SRC, MAPK8, EGFR, RAF1, TLR5, JUN
Column: supp_btu659_STC_SC4_paper_supp4.xls-Human_Ingenuity_Network-NODE1
Caption: Supplementary Data

Genes (28): TRADD, RAF1, MAP3K7, MAP2K7, MYD88, MTOR, IRS1, MAP2K4, JUN, EGFR, MAPK1, GRB2, MAP2K1, TNF, JAK2, AKT1, MAPK3, JAK1, MAP3K14, IRAK4, PDPK1, TP53, CREB1, SRC, GSK3B, TRAF2, MAP3K1, RPS6KA1
Column: supp_btu659_STC_SC4_paper_supp4.xls-Human_Ingenuity_Network-NODE2
Caption: Supplementary Data

Genes (11): PRKACA, MAP2K1, MAP2K4, SRC, INSR, IRS1, EGFR, JUN, MTOR, MYC, PAK1
Column: supp_btu659_STC_SC4_paper_supp4.xls-Rat_Ingenuity_Network-NODE1
Caption: Supplementary Data

Genes (13): GSK3B, MAPK8, MAPK1, JAK2, PDPK1, SRC, GRB2, CASP1, RAF1, MAPK3, MAP3K7, PAK1, AKT1
Column: supp_btu659_STC_SC4_paper_supp4.xls-Rat_Ingenuity_Network-NODE2
Caption: Supplementary Data

Paper: PMC4325542
